Source: Rummagene, which extracts columns of genes from supplementary tables. Genes are given as human symbols even where the study used another organism, and not in the table's order.

Genes (14): MPP4, ITGA2, SMARCA2, FERMT1, PPP1R1C, CPVL, TUBA1C, PTPRD, OVCH1, DGKI, CDK14, INTU, HS6ST3, SOCS6
Column: 41598_2020_79515_MOESM1_ESM.docx-0-Supplementary_Table_1_Summary_of_discovery_studies_of_top_33_SNPs_in_trend_tests_3; 41598_2020_79515_MOESM1_ESM.docx-1-Supplementary_Table_2_Summary_of_replication_studies_of_top_33_SNPs_in_trend_tests_3; 41598_2020_79515_MOESM1_ESM.docx-2-Supplementary_Table_3_Summary_of_joint_studies_of_top_33_SNPs_in_trend_tests_3
Caption: The demographic results are shown in Table **1**  Supplementary Tables

Paper: PMC7803948
